Source: Rummagene, which extracts columns of genes from supplementary tables. Genes are given as human symbols even where the study used another organism, and not in the table's order.

Genes (19): DGCR6, GABRG3, PKHD1, CDH13, AKR1D1, PPP1R12C, CACNA2D4, MKI67, OR51B5, OCA2, SLC13A2, PCGF2, CSMD1, ZNF816, HBE1, CDRT15, PIK3R1, CDH9, PDZD4
Column: 12885_2019_Article_5474.nxml--List_of_26_common_genes
Caption: The main results are summarized in Table **7**  Summary of results obtained at the gene level7SKAKR1D1CACNA2D4CDH13CDH9CDRT15CSMD1DGCR6*DQ576041DQ600701 (also known as PIR61811) *DQ786190GABRG3HBE1LOC643401MALDR1 (also known as C10orf112) *MKI67OCA2OR51B5PCGF2PDZD4 *PIK3R1 *PKHD1PPP1R12C*SLC13A2*ZNF321PZNF816

Genes (14): AKR1D1, ZNF816, CDH13, CDH9, OR51B5, CSMD1, GABRG3, MKI67, HBE1, PKHD1, OCA2, CACNA2D4, CDRT15, PCGF2
Column: 12885_2019_Article_5474.nxml--a_List_of_26_common_genes_from_overlapping_haplotypes_associated_with_relapse

Paper: PMC6466653
